Paper: PMC13459049
Source: Rummagene, which extracts columns of genes from supplementary tables. Genes are given as human symbols even where the study used another organism, and not in the table's order.

Column: v1.xml-Table_2-Compound; v2.xml-Table_2-Compound
Genes (5): HDAC2, HDAC1, HDAC4, HDAC3, HDAC5
